Paper: PMC9287641
Source: Rummagene, which extracts columns of genes from supplementary tables. Genes are given as human symbols even where the study used another organism, and not in the table's order.

Column: mmc2.docx-1-Antigens
Caption: Multimedia component 2
Genes (5): FASN, ACLY, HNRNPU, SCD, ZBTB7A
